Paper: PMC4189824
Source: Rummagene, which extracts columns of genes from supplementary tables. Genes are given as human symbols even where the study used another organism, and not in the table's order.

Column: v1.xml-Table_2-Unnamed_0
Genes (13): RAD51 NEIL3 RAD54B FANCM MBD4 HUS1 PCNA TDP1 CCNH CHEK2 HMGB1 RAD1 SAPCD1

Column: v1.xml-Table_3-Gene
Genes (8): BRCA2 PARP1 FANCA FANCB RAD51 XRCC4 LIG3 RAD23B

Column: v1.xml-Table_4-Positive_Receptors
Genes (8): RECQL RECQL4 TREX1 RAD54L RPA3 FANCA FANCI NEIL3

Column: v1.xml-Table_4-Unnamed_1
Genes (7): DCLRE1C HR MSH2 FANCM BRCA2 NR1H2 FANCA
